Paper: PMC8204501 (part 1 of 2)
Source: Rummagene, which extracts columns of genes from supplementary tables. Genes are given as human symbols even where the study used another organism, and not in the table's order.

Column: 12876_2021_1843_MOESM2_ESM.xls-Table_S1-gene_name
Caption: RNA-seq data from 4**2**  Additional file 2. Table S1: The detailed information of 1,542 RNA binding proteins. Table S2: The detailed information of 330 differently expressed RBPs (208 upregulated and 122 downregulated). Table S3: The detailed information of function of the identified upregulated and downregulated RNA binding proteins, respectively
Genes (1529): A1CF, AAR2, AARS1, AARS2, AARSD1, ABCE1, ABCF1, ABT1, ACIN1, ACO1, ADAD1, ADAD2, ADAR, ADARB1, ADARB2, ADAT1, ADAT2, ADAT3, AEN, AFF1, AFF2, AFF3, AFF4, AGFG1, AGO1, AGO2, AGO3, AGO4, AIMP1, AIMP2, AKAP1, AKAP17A, AKAP8, AKAP8L, ALKBH1, ALKBH5, ALKBH8, ALYREF, ANG, ANGEL1, ANGEL2, ANKHD1, ANKRD17, APEX1, API5, APOBEC1, APOBEC2, APOBEC3F, APOBEC3G, APOBEC3H, APOBEC4, APTX, AQR, ARHGEF28, ARL6IP4, ASCC1, ASH1L, ATXN1, ATXN1L, ATXN2, ATXN2L, AUH, AZGP1, BARD1, BAZ2A, BAZ2B, BCDIN3D, BCLAF1, BCLAF3, BICC1, BMS1, BOLL, BOP1, BRCA1, BRIX1, BUD13, BYSL, BZW1, BZW2, C11orf68, C1D, C1QBP, C2orf15, CACTIN, CALR, CALR3, CANX, CAPRIN1, CAPRIN2, CARHSP1, CARS1, CARS2, CASC3, CAVIN1, CCAR1, CCAR2, CCDC59, CCDC86, CCNT1, CCNT2, CD2BP2, CDC40, CDC5L, CDK5RAP1, CDK9, CEBPZ, CELF1, CELF2, CELF3, CELF4, CELF5, CELF6, CHERP, CHTOP, CIRBP, CLASRP, CLK1, CLK2, CLK3, CLK4, CLP1, CMSS1, CMTR1, CMTR2, CNBP, CNOT1, CNOT10, CNOT11, CNOT2, CNOT3, CNOT4, CNOT6, CNOT6L, CNOT7, CNOT8, CNOT9, CNP, CPEB1, CPEB2, CPEB3, CPEB4, CPSF1, CPSF2, CPSF3, CPSF4, CPSF4L, CPSF6, CPSF7, CRNKL1, CRYZ, CSDC2, CSDE1, CSTF1, CSTF2, CSTF2T, CSTF3, CTIF, CTU1, CTU2, CWC15, CWC22, CWC25, CWC27, CWF19L1, CWF19L2, DALRD3, DAP3, DARS1, DARS2, DAZ1, DAZ2, DAZ3, DAZ4, DAZAP1, DAZL, DBR1, DCAF13, DCP1A, DCP1B, DCP2, DCPS, DDX1, DDX10, DDX17, DDX18, DDX19A, DDX19B, DDX20, DDX21, DDX23, DDX24, DDX25, DDX27, DDX28, DDX31, DDX39A, DDX39B, DDX3X, DDX3Y, DDX4, DDX41, DDX42, DDX43, DDX46, DDX47, DDX49, DDX5, DDX50, DDX51, DDX52, DDX53, DDX54, DDX55, DDX56, DDX59, DDX6, DDX60, DDX60L, DEK, DENR, DGCR8, DHX15, DHX16, DHX29, DHX30, DHX32, DHX33, DHX34, DHX35, DHX36, DHX37, DHX38, DHX40, DHX57, DHX58, DHX8, DHX9, DICER1, DIMT1, DIS3, DIS3L, DIS3L2, DKC1, DNAAF2, DNAAF6, DNAJC17, DNAJC21, DND1, DNMT1, DNMT3B, DNTTIP2, DQX1, DRG1, DRG2, DROSHA, DUS1L, DUS2, DUS3L, DUS4L, DUSP11, DXO, DYNC1H1, DYNLL1, DZIP1, DZIP1L, DZIP3, EARS2, EBNA1BP2, EDC3, EDC4, EED, EEF1A1, EEF1A2, EEF1AKMT2, EEF1B2, EEF1D, EEF1E1, EEF1G, EEF2, EEF2K, EEFSEC, EFTUD2, EIF1, EIF1AD, EIF1AX, EIF1AY, EIF1B, EIF2A, EIF2AK1, EIF2AK2, EIF2AK3, EIF2AK4, EIF2B1, EIF2B2, EIF2B3, EIF2B4, EIF2B5, EIF2D, EIF2S1, EIF2S2, EIF2S3, EIF2S3B, EIF3A, EIF3B, EIF3C, EIF3CL, EIF3D, EIF3E, EIF3G, EIF3H, EIF3I, EIF3J, EIF3K, EIF3L, EIF3M, EIF4A1, EIF4A2, EIF4A3, EIF4B, EIF4E, EIF4E1B, EIF4E2, EIF4E3, EIF4ENIF1, EIF4G1, EIF4G2, EIF4G3, EIF4H, EIF5, EIF5A, EIF5A2, EIF5AL1, EIF5B, EIF6, ELAC1, ELAC2, ELAVL1, ELAVL2, ELAVL3, ELAVL4, EMG1, ENDOG, ENDOU, ENDOV, ENOX1, ENOX2, EPRS1, ERAL1, ERI1, ERI2, ERI3, ERN1, ERN2, ESF1, ESRP1, ESRP2, ESS2, ETF1, EWSR1, EXO1, EXOG, EXOSC1, EXOSC10, EXOSC2, EXOSC3, EXOSC4, EXOSC5, EXOSC6, EXOSC7, EXOSC8, EXOSC9, EZH2, FAM120A, FAM120B, FAM120C, FARS2, FARSA, FARSB, FASTK, FASTKD1, FASTKD2, FASTKD3, FASTKD4, FASTKD5, FAU, FBL, FBLL1, FBXO17, FCF1, FDXACB1, FIP1L1, FMR1, FRG1, FTO, FTSJ1, FTSJ3, FUBP1, FUBP3, FUS, FXR1, FXR2, FYTTD1, G3BP1, G3BP2, GAPDH, GAR1, GATB, GATC, GCFC2, GEMIN2, GEMIN4, GEMIN5, GEMIN6, GEMIN7, GEMIN8, GFM1, GFM2, GLE1, GNL1, GNL2, GNL3, GNL3L, GPATCH1, GPATCH4, GPATCH8, GPKOW, GRSF1, GRWD1, GSPT1, GSPT2, GTF2F1, GTF3A, GTPBP1, GTPBP10, GTPBP2, GTPBP3, GTPBP4, GUF1, HABP4, HARS1, HARS2, HBS1L, HDLBP, HEATR1, HELZ, HELZ2, HENMT1, HEXIM1, HEXIM2, HINT3, HNRNPA0, HNRNPA1, HNRNPA1L2, HNRNPA2B1, HNRNPA3, HNRNPAB, HNRNPC, HNRNPCL1, HNRNPD, HNRNPDL, HNRNPF, HNRNPH1, HNRNPH2, HNRNPH3, HNRNPK, HNRNPL, HNRNPLL, HNRNPM, HNRNPR, HNRNPU, HNRNPUL1, HNRNPUL2, HTATSF1, IARS1, IARS2, IFIH1, IFIT1, IFIT1B, IFIT2, IFIT3, IFIT5, IGF2BP1, IGF2BP2, IGF2BP3, IGHMBP2, ILF2, ILF3, IMP3, IMP4, INTS1, INTS10, INTS11, INTS12, INTS2, INTS3, INTS4, INTS5, INTS6, INTS6L, INTS7, INTS8, INTS9, IPO11, IPO13, IPO4, IPO5, IPO7, IPO8, IPO9, IREB2, ISG20, ISG20L2, ISY1, JAKMIP1, KARS1, KAT8, KGD4, KHDC1, KHDC1L, KHDRBS1, KHDRBS2, KHDRBS3, KHNYN, KHSRP, KIN, KPNB1, KRR1, L1TD1, LARP1, LARP1B, LARP4, LARP4B, LARP6, LARP7, LARS1, LARS2, LAS1L, LCMT2, LENG9, LIN28A, LIN28B, LONP1, LRPPRC, LRRC47, LRRFIP1, LRRFIP2, LSG1, LSM1, LSM10, LSM11, LSM12, LSM14A, LSM14B, LSM2, LSM3, LSM4, LSM5, LSM6, LSM7, LUC7L, LUC7L2, LUC7L3, LUZP4, MAEL, MAGOH, MAGOHB, MAK16, MARF1, MARS2, MATR3, MAZ, MBNL1, MBNL2, MBNL3, MCTS1, MECP2, MEPCE, METTL1, METTL14, METTL25B, METTL2A, METTL2B, METTL3, METTL5, MEX3A, MEX3B, MEX3C, MEX3D, MIF4GD, MKRN1, MKRN2, MKRN3, MOV10, MOV10L1, MPHOSPH10, MPHOSPH6, MRM1, MRM2, MRM3, MRPL1, MRPL10, MRPL11, MRPL12, MRPL13, MRPL14, MRPL15, MRPL16, MRPL17, MRPL18, MRPL19, MRPL2, MRPL20, MRPL21, MRPL22, MRPL23, MRPL24, MRPL27, MRPL28, MRPL3, MRPL30, MRPL32, MRPL33, MRPL34, MRPL35, MRPL36, MRPL37, MRPL38, MRPL39, MRPL4, MRPL40, MRPL41, MRPL42, MRPL43, MRPL44, MRPL45, MRPL46, MRPL47, MRPL48, MRPL49, MRPL50, MRPL51, MRPL52, MRPL53, MRPL54, MRPL55, MRPL57, MRPL58, MRPL9, MRPS10, MRPS11, MRPS12, MRPS14, MRPS15, MRPS16, MRPS17, MRPS18A, MRPS18B, MRPS18C, MRPS2, MRPS21, MRPS22, MRPS23, MRPS24, MRPS25, MRPS26, MRPS27, MRPS28, MRPS30, MRPS31, MRPS33, MRPS34, MRPS35, MRPS5, MRPS6, MRPS7, MRPS9, MRRF, MRTO4, MSI1, MSI2, MSL3, MTERF4, MTFMT, MTG1, MTHFSD, MTIF2, MTIF3, MTO1, MTPAP, MTREX, MTRF1, MTRF1L, MTRFR, MVP, MYEF2, N4BP1, NAA38, NAF1, NANOS1, NANOS2, NANOS3, NARS1, NARS2, NAT10, NCBP1, NCBP2, NCBP2L, NCBP3, NELFE, NFX1, NGDN, NHP2, NIFK, NIP7, NKRF, NMD3, NOA1, NOB1, NOC2L, NOC3L, NOC4L, NOCT, NOL10, NOL11, NOL12, NOL3, NOL6, NOL7, NOL8, NOL9, NOLC1, NOM1, NONO, NOP10, NOP14, NOP16, NOP2, NOP53, NOP56, NOP58, NOP9, NOVA1, NOVA2, NPM1, NPM2, NPM3, NR0B1, NSA2, NSRP1, NSUN2, NSUN3, NSUN4, NSUN5, NSUN6, NSUN7, NUCLEOLIN, NUDT16, NUDT16L1, NUDT21, NUFIP1, NUFIP2, NUP153, NUP42, NUTF2, NXF1, NXF2, NXF2B, NXF3, NXT1, NXT2, NYNRIN, OAS1, OAS2, OAS3, OASL, PA2G4, PABPC1, PABPC1L, PABPC1L2A, PABPC1L2B, PABPC3, PABPC4, PABPC4L, PABPC5, PABPN1, PABPN1L, PAIP1, PAIP2, PAIP2B, PAN2, PAN3, PAPOLA, PAPOLB, PAPOLG, PARK7, PARN, PARP1, PARP12, PARP4, PARS2, PATL1, PATL2, PCBP1, PCBP2, PCBP3, PCBP4, PCF11, PDCD11, PDCD4, PDCD7, PDE12, PEG10, PELO, PES1, PHAX, PHF5A, PHRF1, PIH1D1, PIH1D2, PIN4, PINX1, PIWIL1, PIWIL2, PIWIL3, PIWIL4, PLD6, PLRG1, PNLDC1, PNN, PNO1, PNPT1, PNRC2, POLDIP3, POLR1E, POLR1G, POLR2A, POLR2B, POLR2D, POLR2E, POLR2F, POLR2G, POLR2H, POLR2I, POLR2J, POLR2J2, POLR2J3, POLR2K, POLR2L, POLRMT, POP1, POP4, POP5, POP7, PPAN, PPARGC1A, PPARGC1B, PPIE, PPIH, PPIL3, PPIL4, PPP1R10, PPP1R8, PPRC1, PPWD1, PQBP1, PRDX1, PRIM1, PRKDC, PRKRA, PRORP, PRP4K, PRPF18, PRPF19, PRPF3, PRPF31, PRPF38A, PRPF38B, PRPF39, PRPF4, PRPF40A, PRPF40B, PRPF6, PRPF8, PRR3, PSIP1, PSMA1, PSMA6, PSPC1, PSTK, PTBP1, PTBP2, PTBP3, PTCD1, PTCD2, PTCD3, PTGES3, PTGES3L-AARSD1, PTRH1, PTRH2, PTRHD1, PUF60, PUM1, PUM2, PUM3, PURA, PURB, PURG, PUS1, PUS10, PUS3, PUS7, PUS7L, PUSL1, PWP2, PYM1, QKI, QRSL1, QTRT1, QTRT2, R3HCC1, R3HCC1L, R3HDM1, R3HDM2, RAE1, RALY, RALYL, RAMAC, RAN, RANBP17, RANBP2, RANBP6, RARS1, RARS2, RAVER1, RAVER2, RBBP6, RBFOX1, RBFOX2, RBFOX3, RBM10, RBM11, RBM12, RBM12B, RBM14, RBM15, RBM15B, RBM17, RBM18, RBM19, RBM20, RBM22, RBM23, RBM24, RBM25, RBM26, RBM27, RBM28, RBM3, RBM33, RBM34, RBM38, RBM39, RBM4, RBM41, RBM42, RBM43, RBM44, RBM45, RBM46, RBM47, RBM48, RBM4B, RBM5, RBM6, RBM7, RBM8A, RBMS1, RBMS2, RBMS3, RBMX, RBMX2, RBMXL1, RBMXL2, RBMXL3, RBMY1A1, RBMY1B, RBMY1D, RBMY1E, RBMY1F, RBMY1J, RBPMS, RBPMS2, RC3H1, RC3H2, RCL1, RDM1, REPIN1, REXO1, REXO2, REXO4, RIDA, RIGI, RIOK1, RIOK2, RIOK3, RNASE1, RNASE10, RNASE11, RNASE12, RNASE13, RNASE2, RNASE3, RNASE4, RNASE6, RNASE7, RNASE8, RNASE9, RNASEH1, RNASEH2A, RNASEH2B, RNASEH2C, RNASEK, RNASEL, RNASET2, RNF113A, RNF113B, RNF17, RNGTT, RNH1, RNMT, RNPC3, RNPS1, RO60, RP9, RPF1, RPF2, RPL10, RPL10A, RPL10L, RPL11, RPL12, RPL13, RPL13A, RPL14, RPL15, RPL17, RPL18, RPL18A, RPL19, RPL21, RPL22, RPL22L1, RPL23, RPL23A, RPL24, RPL26, RPL26L1, RPL27, RPL27A, RPL28, RPL29, RPL3, RPL30, RPL31, RPL32, RPL34, RPL35, RPL35A, RPL36, RPL36A, RPL36AL, RPL37, RPL37A, RPL38, RPL39, RPL39L, RPL3L, RPL4, RPL41, RPL5, RPL6, RPL7, RPL7A, RPL7L1, RPL8, RPL9, RPLP0, RPLP1, RPLP2, RPP14, RPP21, RPP25, RPP25L, RPP30, RPP38, RPP40, RPS10, RPS11, RPS12, RPS13, RPS14, RPS15, RPS15A, RPS16, RPS17, RPS18, RPS19, RPS19BP1, RPS2, RPS20, RPS21, RPS23, RPS24, RPS25, RPS26, RPS27, RPS27A, RPS27L, RPS28, RPS29, RPS3, RPS3A, RPS4X, RPS4Y1, RPS4Y2, RPS5, RPS6, RPS7, RPS8, RPS9, RPSA, RPUSD1, RPUSD2, RPUSD3, RPUSD4, RRBP1, RRP1, RRP12, RRP15, RRP1B, RRP36, RRP7A, RRP8, RRP9, RRS1, RSL1D1, RSL24D1, RSRC1, RTCA, RTCB, RTF1, RTL3, RUVBL1, RUVBL2, SAFB, SAFB2, SAMD4A, SAMD4B, SAMHD1, SAP18, SARNP, SARS2, SART1, SART3, SBDS, SCAF1, SCAF11, SCAF4, SCAF8, SECISBP2, SECISBP2L, SEPSECS, SERBP1, SETD1A, SETD1B, SETD7, SETX, SF1, SF3A1, SF3A2, SF3A3, SF3B1, SF3B2, SF3B3, SF3B4, SF3B5, SF3B6, SFPQ, SFSWAP, SHQ1, SIDT1, SIDT2, SKIC2, SKIC8, SLBP, SLC4A1AP, SLIRP, SLTM, SLU7, SMAD1, SMAD2, SMAD3, SMAD4, SMAD5, SMAD6, SMAD7, SMAD9, SMG1, SMG5, SMG6, SMG7, SMG8, SMG9, SMN1, SMN2, SMNDC1, SND1, SNIP1, SNRNP200, SNRNP25, SNRNP27, SNRNP35, SNRNP40, SNRNP48, SNRNP70, SNRPA, SNRPA1, SNRPB, SNRPB2, SNRPC, SNRPD1, SNRPD2, SNRPD3, SNRPE, SNRPF, SNRPG, SNRPN, SNU13, SNUPN, SNW1, SON, SPATS2, SPATS2L, SPEN, SPOUT1, SRA1, SRBD1, SREK1, SRFBP1, SRP14, SRP19, SRP54, SRP68, SRP72, SRP9, SRPK2, SRPRA, SRRM1, SRRM2, SRRM3, SRRM4, SRRT, SRSF1, SRSF10, SRSF11, SRSF12, SRSF2, SRSF3, SRSF4, SRSF5, SRSF6, SRSF7, SRSF8, SRSF9, SSB, SSU72, STAU1, STAU2, STN1, STRAP, STRBP, SUB1, SUGP1, SUGP2, SUPT4H1, SUPT5H, SUPT6H, SUPV3L1, SURF6, SUZ12, SWT1, SYF2, SYMPK, SYNCRIP, TAF15, TAF9, TARBP1, TARBP2, TARDBP, TARS1, TARS2, TARS3, TBL3, TCERG1, TCOF1, TDRD1, TDRD10, TDRD12, TDRD15, TDRD3, TDRD5, TDRD6, TDRD7, TDRD9, TDRKH, TEFM, TENT2, TENT4A, TENT4B, TENT5A, TEP1, TERT, TEX13A, TFAM, TFB1M, TFB2M, TFIP11, TGS1, THG1L, THOC1, THOC2, THOC3, THOC5, THOC6, THOC7, THRAP3, THUMPD1, THUMPD2, THUMPD3, TIA1, TIAL1, TIPARP, TLR3, TLR7, TLR8, TNPO1, TNPO2, TNPO3, TNRC6A, TNRC6B, TNRC6C, TOE1, TOP1, TOP3B, TPR, TRA2A, TRA2B, TRDMT1, TRIM21, TRIM25, TRIM56, TRIM71, TRIT1, TRMT1, TRMT10A, TRMT10B, TRMT10C, TRMT11, TRMT112, TRMT13, TRMT1L, TRMT2A, TRMT2B, TRMT44, TRMT5, TRMT6, TRMT61A, TRMT61B, TRMU, TRNAU1AP, TRNT1, TRPT1, TRUB1, TRUB2, TSEN15, TSEN2, TSEN34, TSEN54, TSFM, TSLIG3A, TSLIG3B, TSLIG3C, TSN, TSNAX, TSR1, TSR2, TSR3, TST, TTF2, TUFM, TUT1, TUT4, TUT7, TXNL4A, TXNL4B, TYW1, TYW2, TYW3, TYW5, U2AF1, U2AF1L4, U2AF2, U2SURP, UBA1, UBA52, UBAP2, UBAP2L, UBTF, UHMK1, UNK, UNKL, UPF1, UPF2, UPF3A, UPF3B, URB1, URB2, URM1, USB1, USP10, USP39, UTP11, UTP14A, UTP14C, UTP15, UTP18, UTP20, UTP23, UTP3, UTP6, VARS1, VARS2, WARS1, WARS2, WBP4, WDR12, WDR3, WDR36, WDR4, WDR43, WDR46, WDR5, WDR83, WRAP53, XAB2, XPO1, XPO4, XPO5, XPO6, XPO7, XPOT, XRCC6, XRN1, XRN2, YARS1, YARS2, YBX1, YBX2, YBX3, YRDC, YTHDC1, YTHDC2, YTHDF1, YTHDF2, YTHDF3, ZC3H10, ZC3H11A, ZC3H12A, ZC3H12B, ZC3H12C, ZC3H12D, ZC3H13, ZC3H14, ZC3H15, ZC3H18, ZC3H3, ZC3H4, ZC3H6, ZC3H7A, ZC3H7B, ZC3H8, ZC3HAV1, ZC3HAV1L, ZC3HC1, ZCCHC13, ZCCHC14, ZCCHC17, ZCCHC2, ZCCHC24, ZCCHC3, ZCCHC7, ZCCHC8, ZCCHC9, ZCRB1, ZFC3H1, ZFP36, ZFP36L1, ZFP36L2, ZFR, ZFR2, ZGPAT, ZMAT2, ZMAT3, ZMAT5, ZNF106, ZNF239, ZNF326, ZNF346, ZNF385A, ZNF473, ZNF579, ZNF598, ZNF622, ZNF638, ZNF768, ZNFX1, ZNHIT6, ZRANB2, ZRSR2

Column: 12876_2021_1843_MOESM2_ESM.xls-Table_S1-gene_id
Genes (1474): A1CF, AAR2, AARS1, AARS2, AARSD1, ABCE1, ABT1, ACIN1, ACO1, ADAD1, ADAD2, ADAR, ADARB1, ADARB2, ADAT1, ADAT2, ADAT3, AEN, AFF1, AFF3, AFF4, AGFG1, AGO1, AGO2, AGO3, AGO4, AIMP1, AIMP2, AK6, AKAP1, AKAP17A, AKAP8, AKAP8L, ALKBH1, ALKBH5, ALKBH8, ALYREF, ANG, ANGEL1, ANGEL2, ANKHD1, ANKRD17, APEX1, API5, APOBEC1, APOBEC2, APOBEC3F, APOBEC3G, APOBEC3H, APOBEC4, APTX, AQR, ARHGEF28, ARL6IP4, ASCC1, ASH1L, ATXN1, ATXN1L, ATXN2, ATXN2L, AUH, AZGP1, BARD1, BAZ2A, BAZ2B, BCDIN3D, BCLAF1, BCLAF3, BICC1, BMS1, BOLL, BOP1, BRCA1, BRIX1, BUD13, BYSL, BZW1, BZW2, C11orf68, C1D, C1QBP, CACTIN, CALR, CALR3, CANX, CAPRIN1, CAPRIN2, CARHSP1, CARS1, CARS2, CASC3, CAVIN1, CCAR1, CCAR2, CCDC59, CCDC86, CCNT1, CCNT2, CD2BP2, CDC40, CDC5L, CDK5RAP1, CDK9, CEBPZ, CELF1, CELF2, CELF3, CELF4, CELF5, CELF6, CHERP, CHTOP, CIRBP, CLASRP, CLK1, CLK2, CLK3, CLK4, CLP1, CMSS1, CMTR1, CMTR2, CNBP, CNOT1, CNOT10, CNOT11, CNOT2, CNOT3, CNOT4, CNOT6, CNOT6L, CNOT7, CNOT8, CNOT9, CNP, CPEB1, CPEB2, CPEB3, CPEB4, CPSF1, CPSF2, CPSF3, CPSF4, CPSF4L, CPSF6, CPSF7, CRNKL1, CRYZ, CSDC2, CSDE1, CSTF1, CSTF2, CSTF2T, CSTF3, CTIF, CTU1, CTU2, CWC22, CWC27, CWF19L1, CWF19L2, DALRD3, DAP3, DARS1, DARS2, DAZ1, DAZ2, DAZ3, DAZ4, DAZAP1, DAZL, DBR1, DCAF13, DCP1B, DCP2, DCPS, DDX1, DDX10, DDX17, DDX18, DDX19A, DDX20, DDX21, DDX23, DDX24, DDX25, DDX27, DDX28, DDX31, DDX39A, DDX3X, DDX3Y, DDX4, DDX41, DDX42, DDX43, DDX46, DDX47, DDX49, DDX50, DDX51, DDX53, DDX54, DDX55, DDX56, DDX59, DDX60, DDX60L, DEK, DENR, DGCR8, DHX15, DHX29, DHX30, DHX32, DHX33, DHX34, DHX35, DHX36, DHX37, DHX38, DHX40, DHX57, DHX8, DHX9, DICER1, DIMT1, DIS3, DIS3L, DIS3L2, DKC1, DNAAF2, DNAAF6, DNAJC17, DNAJC21, DND1, DNMT1, DNMT3B, DNTTIP2, DQX1, DRG1, DRG2, DROSHA, DUS1L, DUS2, DUS3L, DUS4L, DUSP11, DYNC1H1, DYNLL1, DZIP1, DZIP1L, DZIP3, EARS2, EBNA1BP2, EDC3, EDC4, EED, EEF1A1, EEF1A2, EEF1AKMT2, EEF1B2, EEF1D, EEF1E1, EEF1G, EEF2, EEF2K, EEFSEC, EFL1, EFTUD2, EIF1, EIF1AD, EIF1AX, EIF1AY, EIF1B, EIF2A, EIF2AK1, EIF2AK2, EIF2AK3, EIF2AK4, EIF2B1, EIF2B2, EIF2B3, EIF2B4, EIF2B5, EIF2D, EIF2S1, EIF2S2, EIF2S3, EIF2S3B, EIF3A, EIF3B, EIF3C, EIF3CL, EIF3D, EIF3E, EIF3G, EIF3H, EIF3I, EIF3J, EIF3K, EIF3L, EIF3M, EIF4A1, EIF4A2, EIF4A3, EIF4B, EIF4E, EIF4E1B, EIF4E2, EIF4E3, EIF4ENIF1, EIF4G1, EIF4G2, EIF4G3, EIF5, EIF5A, EIF5A2, EIF5AL1, EIF5B, EIF6, ELAC1, ELAC2, ELAVL1, ELAVL2, ELAVL3, ELAVL4, ENDOG, ENDOU, ENDOV, ENOX1, ENOX2, EPRS1, ERAL1, ERI1, ERI2, ERI3, ERN1, ERN2, ESF1, ESRP1, ESRP2, ESS2, ETF1, EWSR1, EXO1, EXOG, EXOSC1, EXOSC10, EXOSC2, EXOSC3, EXOSC4, EXOSC5, EXOSC6, EXOSC7, EXOSC8, EXOSC9, EZH2, FAM120A, FAM120B, FAM120C, FARS2, FARSA, FARSB, FASTK, FASTKD1, FASTKD2, FASTKD3, FASTKD4, FASTKD5, FAU, FBL, FBLL1, FCF1, FIP1L1, FMC1-LUC7L2, FMR1, FTO, FTSJ3, FUBP1, FUBP3, FUS, FXR1, FXR2, FYTTD1, G3BP1, G3BP2, GAPDH, GAR1, GARS1, GATB, GATC, GCFC2, GEMIN2, GEMIN4, GEMIN5, GEMIN6, GEMIN7, GEMIN8, GFM1, GFM2, GLE1, GNL2, GNL3, GNL3L, GPATCH1, GPATCH4, GPATCH8, GRSF1, GRWD1, GSPT1, GTF2F1, GTF3A, GTPBP1, GTPBP10, GTPBP2, GTPBP3, GTPBP4, GUF1, HABP4, HARS1, HARS2, HBS1L, HDLBP, HEATR1, HELZ, HELZ2, HENMT1, HEXIM1, HEXIM2, HINT3, HNRNPA0, HNRNPA1, HNRNPA1L2, HNRNPA2B1, HNRNPA3, HNRNPAB, HNRNPC, HNRNPCL1, HNRNPD, HNRNPDL, HNRNPF, HNRNPH1, HNRNPH2, HNRNPH3, HNRNPK, HNRNPL, HNRNPLL, HNRNPM, HNRNPR, HNRNPU, HNRNPUL1, HNRNPUL2, HTATSF1, IARS1, IARS2, IFIH1, IFIT1, IFIT1B, IFIT2, IFIT3, IFIT5, IGF2BP1, IGF2BP2, IGF2BP3, IGHMBP2, ILF2, ILF3, IMP3, IMP4, INTS1, INTS10, INTS11, INTS12, INTS2, INTS3, INTS4, INTS5, INTS6, INTS6L, INTS7, INTS8, INTS9, IPO11, IPO13, IPO4, IPO5, IPO7, IPO8, IPO9, IREB2, ISG20, ISG20L2, ISY1, JAKMIP1, KARS1, KAT8, KGD4, KHDC1, KHDRBS1, KHDRBS2, KHDRBS3, KHNYN, KHSRP, KIN, KPNB1, KRR1, L1TD1, LARP1, LARP1B, LARP4, LARP4B, LARP6, LARP7, LARS1, LARS2, LAS1L, LCMT2, LIN28A, LIN28B, LONP1, LRPPRC, LRRC47, LRRFIP1, LRRFIP2, LSG1, LSM1, LSM10, LSM11, LSM12, LSM14B, LSM3, LSM4, LSM5, LSM6, LSM7, LSM8, LUC7L, LUC7L3, MAEL, MAGOH, MAGOHB, MAK16, MARF1, MARS1, MARS2, MATR3, MAZ, MBNL1, MBNL2, MBNL3, MCTS1, MECP2, MEPCE, METTL1, METTL14, METTL25B, METTL2A, METTL2B, METTL3, METTL5, MEX3A, MEX3B, MEX3C, MEX3D, MIF4GD, MKRN1, MKRN2, MKRN3, MOV10, MOV10L1, MPHOSPH10, MPHOSPH6, MRM2, MRM3, MRPL1, MRPL10, MRPL11, MRPL12, MRPL13, MRPL14, MRPL15, MRPL16, MRPL17, MRPL18, MRPL19, MRPL2, MRPL20, MRPL21, MRPL22, MRPL23, MRPL24, MRPL27, MRPL28, MRPL3, MRPL30, MRPL32, MRPL33, MRPL34, MRPL35, MRPL36, MRPL37, MRPL38, MRPL39, MRPL4, MRPL40, MRPL41, MRPL42, MRPL43, MRPL44, MRPL46, MRPL47, MRPL48, MRPL49, MRPL50, MRPL51, MRPL52, MRPL53, MRPL54, MRPL55, MRPL57, MRPL58, MRPL9, MRPS10, MRPS11, MRPS12, MRPS14, MRPS15, MRPS16, MRPS17, MRPS18A, MRPS18C, MRPS2, MRPS22, MRPS23, MRPS24, MRPS25, MRPS26, MRPS27, MRPS28, MRPS30, MRPS31, MRPS33, MRPS34, MRPS35, MRPS5, MRPS6, MRPS7, MRPS9, MRRF, MRTO4, MSI1, MSI2, MSL3, MTERF4, MTFMT, MTHFSD, MTIF2, MTIF3, MTO1, MTPAP, MTREX, MTRF1, MTRF1L, MTRFR, MVP, MYEF2, N4BP1, NAA38, NAF1, NANOS1, NANOS2, NANOS3, NARS1, NARS2, NAT10, NCBP1, NCBP2, NCBP2L, NCBP3, NFX1, NGDN, NHP2, NIFK, NIP7, NKRF, NMD3, NOA1, NOB1, NOC2L, NOC3L, NOC4L, NOCT, NOL10, NOL11, NOL3, NOL6, NOL7, NOL8, NOL9, NOLC1, NOM1, NONO, NOP10, NOP14, NOP16, NOP2, NOP53, NOP56, NOP58, NOP9, NOVA1, NOVA2, NPM1, NPM2, NPM3, NR0B1, NSA2, NSRP1, NSUN2, NSUN3, NSUN4, NSUN5, NSUN6, NSUN7, NUCLEOLIN, NUDT16, NUDT16L1, NUDT21, NUFIP1, NUFIP2, NUP153, NUP42, NUTF2, NXF1, NXF2B, NXF3, NXT1, NXT2, NYNRIN, OAS1, OAS2, OAS3, OASL, PA2G4, PABPC1, PABPC1L, PABPC3, PABPC4, PABPC4L, PABPC5, PABPN1, PABPN1L, PAIP1, PAIP2, PAIP2B, PAN2, PAN3, PAPOLA, PAPOLB, PAPOLG, PARK7, PARN, PARP1, PARP12, PARP4, PARS2, PATL1, PATL2, PCBP1, PCBP2, PCBP3, PCBP4, PCF11, PDCD11, PDCD4, PDCD7, PDE12, PEG10, PELO, PES1, PHAX, PHF5A, PHRF1, PIH1D1, PIN4, PINX1, PIWIL1, PIWIL2, PIWIL3, PIWIL4, PLD6, PLRG1, PNLDC1, PNN, PNO1, PNPT1, PNRC2, POLDIP3, POLR1E, POLR1G, POLR2A, POLR2B, POLR2D, POLR2E, POLR2F, POLR2G, POLR2H, POLR2I, POLR2J, POLR2J2, POLR2K, POLR2L, POLRMT, POP1, POP4, POP5, POP7, PPAN, PPARGC1A, PPARGC1B, PPIE, PPIH, PPIL3, PPIL4, PPP1R8, PPRC1, PPWD1, PQBP1, PRDX1, PRIM1, PRKDC, PRKRA, PRORP, PRP4K, PRPF18, PRPF19, PRPF31, PRPF38A, PRPF38B, PRPF39, PRPF4, PRPF40A, PRPF40B, PRPF6, PRPF8, PSIP1, PSMA1, PSMA6, PSPC1, PSTK, PTBP1, PTBP2, PTBP3, PTCD1, PTCD2, PTCD3, PTGES3, PTGES3L-AARSD1, PTRH1, PTRH2, PTRHD1, PUF60, PUM1, PUM2, PUM3, PURA, PURB, PURG, PUS1, PUS10, PUS3, PUS7, PUS7L, PUSL1, PWP2, PYM1, QARS1, QKI, QRSL1, QTRT1, QTRT2, R3HCC1, R3HCC1L, R3HDM1, R3HDM2, RAE1, RALY, RALYL, RAMAC, RAN, RANBP17, RANBP2, RANBP6, RARS1, RARS2, RAVER1, RAVER2, RBBP6, RBFOX1, RBFOX2, RBM10, RBM11, RBM12, RBM12B, RBM14, RBM15, RBM17, RBM18, RBM19, RBM20, RBM22, RBM23, RBM24, RBM25, RBM26, RBM27, RBM28, RBM3, RBM33, RBM34, RBM38, RBM39, RBM4, RBM41, RBM42, RBM43, RBM44, RBM45, RBM46, RBM47, RBM48, RBM4B, RBM5, RBM6, RBM7, RBMS1, RBMS2, RBMS3, RBMX, RBMX2, RBMXL1, RBMXL2, RBMXL3, RBMY1A1, RBMY1B, RBMY1D, RBMY1E, RBMY1F, RBMY1J, RBPMS, RBPMS2, RC3H1, RC3H2, RCL1, REPIN1, REXO1, REXO2, REXO4, REXO5, RIDA, RIGI, RIOK1, RIOK2, RIOK3, RNASE1, RNASE10, RNASE11, RNASE12, RNASE13, RNASE2, RNASE3, RNASE4, RNASE6, RNASE7, RNASE8, RNASE9, RNASEH1, RNASEH2A, RNASEH2B, RNASEH2C, RNASEK, RNASEL, RNASET2, RNF113A, RNF113B, RNF17, RNGTT, RNH1, RNMT, RNPC3, RNPS1, RO60, RP9, RPF1, RPF2, RPL10, RPL10A, RPL10L, RPL11, RPL12, RPL13, RPL13A, RPL14, RPL15, RPL17, RPL18, RPL18A, RPL19, RPL21, RPL22, RPL22L1, RPL23, RPL23A, RPL24, RPL26, RPL26L1, RPL27, RPL27A, RPL28, RPL29, RPL3, RPL30, RPL31, RPL32, RPL34, RPL35, RPL35A, RPL36, RPL36AL, RPL37, RPL37A, RPL38, RPL39, RPL39L, RPL3L, RPL4, RPL41, RPL5, RPL6, RPL7, RPL7L1, RPL8, RPL9, RPLP0, RPLP1, RPLP2, RPP14, RPP25, RPP25L, RPP30, RPP38, RPP40, RPS10, RPS11, RPS12, RPS13, RPS14, RPS15, RPS15A, RPS16, RPS17, RPS19, RPS19BP1, RPS2, RPS20, RPS21, RPS23, RPS24, RPS25, RPS26, RPS27, RPS27A, RPS27L, RPS28, RPS29, RPS3, RPS3A, RPS4X, RPS4Y1, RPS5, RPS6, RPS7, RPS8, RPS9, RPSA, RPUSD1, RPUSD2, RPUSD3, RPUSD4, RRBP1, RRP1, RRP12, RRP15, RRP1B, RRP36, RRP7A, RRP8, RRP9, RRS1, RSL1D1, RSL24D1, RSRC1, RTCA, RTCB, RTF1, RTL3, RUVBL1, RUVBL2, SAFB, SAFB2, SAMD4A, SAMD4B, SAMHD1, SAP18, SARNP, SARS1, SARS2, SART1, SART3, SBDS, SCAF1, SCAF11, SCAF4, SCAF8, SECISBP2, SECISBP2L, SEPSECS, SERBP1, SETD1A, SETD1B, SETD7, SETX, SF1, SF3A1, SF3A2, SF3A3, SF3B1, SF3B2, SF3B3, SF3B4, SF3B5, SF3B6, SFPQ, SFSWAP, SHQ1, SIDT1, SIDT2, SKIC8, SLBP, SLC4A1AP, SLIRP, SLTM, SLU7, SMAD1, SMAD2, SMAD3, SMAD4, SMAD5, SMAD6, SMAD7, SMAD9, SMG1, SMG5, SMG6, SMG7, SMG8, SMG9, SMN1, SMN2, SMNDC1, SND1, SNIP1, SNRNP200, SNRNP25, SNRNP27, SNRNP35, SNRNP40, SNRNP48, SNRNP70, SNRPA, SNRPA1, SNRPB, SNRPB2, SNRPC, SNRPD1, SNRPD2, SNRPD3, SNRPE, SNRPF, SNRPG, SNRPN, SNU13, SNUPN, SNW1, SON, SPATS2, SPATS2L, SPEN, SPOUT1, SRA1, SRBD1, SREK1, SRFBP1, SRP14, SRP19, SRP54, SRP68, SRP72, SRP9, SRPK2, SRPRA, SRRM1, SRRM2, SRRM4, SRRT, SRSF1, SRSF11, SRSF12, SRSF2, SRSF3, SRSF4, SRSF5, SRSF6, SRSF7, SRSF9, SSB, SSU72, STAU1, STAU2, STN1, STRAP, STRBP, SUB1, SUGP1, SUGP2, SUPT4H1, SUPT5H, SUPT6H, SUPV3L1, SUZ12, SWT1, SYF2, SYMPK, SYNCRIP, TARBP1, TARBP2, TARDBP, TARS1, TARS2, TARS3, TBL3, TCERG1, TCOF1, TDRD1, TDRD10, TDRD12, TDRD15, TDRD3, TDRD5, TDRD6, TDRD7, TDRD9, TDRKH, TEFM, TENT2, TENT4A, TENT4B, TENT5A, TEP1, TERT, TFAM, TFB1M, TFB2M, TFIP11, TGS1, THG1L, THOC1, THOC2, THOC3, THOC5, THOC6, THOC7, THRAP3, THUMPD1, THUMPD2, THUMPD3, TIA1, TIAL1, TIPARP, TLR3, TLR7, TLR8, TNPO1, TNPO2, TNPO3, TNRC6A, TNRC6B, TNRC6C, TOE1, TOP1, TOP3B, TPR, TRA2A, TRA2B, TRDMT1, TRIM21, TRIM25, TRIM56, TRIM71, TRIT1, TRMT1, TRMT10A, TRMT10B, TRMT10C, TRMT11, TRMT112, TRMT13, TRMT1L, TRMT2A, TRMT2B, TRMT44, TRMT5, TRMT6, TRMT61A, TRMT61B, TRMU, TRNAU1AP, TRNT1, TRPT1, TRUB1, TRUB2, TSEN15, TSEN2, TSEN34, TSEN54, TSFM, TSLIG3A, TSLIG3B, TSLIG3C, TSN, TSNAX, TSR1, TSR2, TSR3, TST, TTF2, TUFM, TUT1, TUT4, TUT7, TXNL4A, TXNL4B, TYW1, TYW2, TYW3, TYW5, U2AF1, U2AF1L4, U2AF2, U2SURP, UBA1, UBA52, UBAP2, UBAP2L, UBTF, UHMK1, UNK, UNKL, UPF1, UPF2, UPF3A, UPF3B, URB1, URB2, URM1, USB1, USP10, USP39, UTP11, UTP14A, UTP14C, UTP15, UTP18, UTP20, UTP23, UTP3, UTP6, VARS2, WARS1, WARS2, WBP4, WDR12, WDR3, WDR36, WDR4, WDR43, WDR46, WDR5, WDR83, WRAP53, XAB2, XPO1, XPO4, XPO5, XPO6, XPO7, XPOT, XRCC6, XRN1, XRN2, YARS1, YARS2, YBX1, YBX2, YBX3, YRDC, YTHDC2, YTHDF1, YTHDF2, YTHDF3, ZC3H10, ZC3H11A, ZC3H12A, ZC3H12B, ZC3H12C, ZC3H12D, ZC3H13, ZC3H14, ZC3H15, ZC3H18, ZC3H3, ZC3H4, ZC3H6, ZC3H7A, ZC3H7B, ZC3H8, ZC3HAV1, ZC3HAV1L, ZC3HC1, ZCCHC13, ZCCHC14, ZCCHC17, ZCCHC2, ZCCHC24, ZCCHC7, ZCCHC8, ZCCHC9, ZCRB1, ZFC3H1, ZFP36, ZFP36L1, ZFP36L2, ZFR, ZFR2, ZGPAT, ZMAT2, ZMAT3, ZMAT5, ZNF106, ZNF239, ZNF326, ZNF346, ZNF385A, ZNF473, ZNF579, ZNF598, ZNF622, ZNF638, ZNF768, ZNFX1, ZNHIT6, ZRANB2, ZRSR2
